Paper: PMC3626658
Gene lists read by software from the paper's tables and supplementary files (Rummagene). Names were converted to human gene symbols, whatever the organism studied; row order is not kept.

Column: pone.0060758.pdf-4-Unnamed_4
Genes (15): ACTB ARFGAP2 ARL1 BMI1 CASC3 DDX3X GAPDH MRFAP1 ORMDL1 RPS19 RSL24D1 SAR1A USP22 ZC3H11A ZRANB2
